Source: Rummagene, which extracts columns of genes from supplementary tables. Genes are given as human symbols even where the study used another organism, and not in the table's order.

Genes (52): BAP1 PRKCI EP300 RAD52 SMAD4 TP53 CDH1 KMT2D SMAD2 PIK3CA MYC MTAP NFE2L2 NOTCH2 SETD2 CTNNB1 NF1 FBXW7 FANCD2 VHL FAS STK11 PTEN ASXL1 PMS2 CDKN2A RB1 RICTOR MYB ARID1B CDKN2B FANCA CRLF2 NF2 ATM NOTCH1 FGFR3 CCND1 SETBP1 SOX2 TERT BCORL1 FOXA1 SMARCE1 APC TSC1 MTOR KRAS CASP8 KMT2A EGFR SMARCA4
Column: 12967_2024_5761_MOESM2_ESM.xlsx-Full_Gene_List-Gene

Paper: PMC11515687
